Paper: PMC11146152
Source: Rummagene, which extracts columns of genes from supplementary tables. Genes are given as human symbols even where the study used another organism, and not in the table's order.

Column: v319.xml-Table_2-Gene
Genes (9): HLA-A HLA-B HLA-C HLA-DPA1 HLA-DPB1 HLA-DQA1 HLA-DQB1 HLA-DRA HLA-DRB1
